Paper: PMC9310259
Gene lists read by software from the paper's tables and supplementary files (Rummagene). Names were converted to human gene symbols, whatever the organism studied; row order is not kept.

Column: si_revised_bbac073.docx-3-Target; bbac073.nxml--Target
Caption: Target Database (TTD) (v6.1.01) [35], which have different distributions from the modeling dataset (Supplementary **Figure S5A**)  Click here for additional data file
Genes (11): MAPK1, PPARG, OPRK1, GBA1, ESR1, FEN1, PKM, VDR, ADRB2, IDH1, ALDH1A1
